Paper: PMC12398107
Source: Rummagene, which extracts columns of genes from supplementary tables. Genes are given as human symbols even where the study used another organism, and not in the table's order.

Column: AO-64-44042-s1.pdf-3-KMT2C
Genes (6): PIK3CA, LRP1B, DST, CSF1R, TAF1L, KMT2D

Column: AO-64-44042-s1.pdf-25-Class01_qpcr
Genes (35): KEAP1, PIK3CA, EGFR, ATR, CCND1, NOTCH1, FBXW7, FAT1, PTEN, KRAS, NFE2L2, CREBBP, MDM2, FGFR3, BCL6, SOX2, RB1, EP300, KMT2D, TSC1, NBN, TGFBR2, CSMD3, TP53, HRAS, CASP8, TRAF3, NRAS, MET, MAPK1, NSD1, CDKN2A, CYLD, ATM, ZNF750

Column: AO-64-44042-s1.pdf-28-PIK3CA
Genes (27): CSMD3, ZNF750, TRAF3, CASP8, ATR, NFE2L2, NOTCH1, TGFBR2, PTEN, RB1, MDM2, FAT1, TP53, BCL6, FGFR3, MAPK1, CDKN2A, CYLD, FBXW7, EP300, CREBBP, ATM, CCND1, NSD1, KMT2D, HRAS, EGFR

Column: AO-64-44042-s1.pdf-29-PIK3CA
Genes (34): EGFR, CDKN2A, NFE2L2, MET, RB1, HRAS, KEAP1, CASP8, TRAF3, KRAS, NSD1, CREBBP, NOTCH1, CYLD, MAPK1, KMT2D, PTEN, FGFR3, SOX2, ATM, ATR, CCND1, NRAS, TSC1, FAT1, CSMD3, BCL6, EP300, MDM2, TP53, ZNF750, NBN, FBXW7, TGFBR2
